Paper: PMC7522348
Gene lists read by software from the paper's tables and supplementary files (Rummagene). Names were converted to human gene symbols, whatever the organism studied; row order is not kept.

Column: fneur-11-01014.nxml--Gene
Caption: the present study, 11 mutations were identified in DES, BAG3, FLNC, FHL1, and TTN (**Table 1**)  Genetics of the present MFM patient cohortDESBAG3FLNCFHL1TTN
Genes (5): BAG3 DES FHL1 FLNC TTN
